Gene lists read by software from the paper's tables and supplementary files (Rummagene). Names were converted to human gene symbols, whatever the organism studied; row order is not kept.

Genes (5): ARID1A, CD274, MSH2, MSH6, PMS2
Column: jamaoncol-e246797-s002.pdf-0-Target

Paper: PMC11803509
